Source: Rummagene, which extracts columns of genes from supplementary tables. Genes are given as human symbols even where the study used another organism, and not in the table's order.

Genes (24): C3, KNG1, C4A, MYOZ1, ORM2, SYNPO2, ACTA1, APOA1, FGB, SYNPO, FGA, GSN, SMPX, APOA4, TPM2, UBA52, MYOM1, PLG, MYOT, MYH7, NACA, RBP4, NEB, TTN
Column: biomedicines-11-00206.nxml--Protein
Caption: Myotilin, and the anti-inflammatory protein Apolipoprotein A-IV, and the inflammatory protein Retinol-binding protein 4 (**Table 3**)  Summary of the Uniprot accession number protein name, VIP predictive, p(corr), mean value and standard deviation (±SD) of protein intensity, p-value (within groups), the ratio within and between groups before and after 15-week exercise intervention exercise. The accession numbers are according to the UniProt database. The proteins correspond to visualized proteins in the loading plot of Figure 2 and are sorted depending on their VIPpred value. The higher VIPpred, the more important regressor for the model. p(corr) is the multivariate correlation coefficient of each variable (protein) for the model. Protein abbreviation (protein abbrev.) corresponds to significant proteins from loading plot Figure 2. Significant proteins within groups are marked in boldMYOZ1ACTA1APOA4MYH7NEBRBP4MYOTTPM2ORM2GSNSYNPO2C4ASYNPOIGKCKNG1SMPXFGBC3PLGAPOA1TTNMYOM1NACAUBA52IGHG4FGA

Paper: PMC9856129
